Source: Rummagene, which extracts columns of genes from supplementary tables. Genes are given as human symbols even where the study used another organism, and not in the table's order.

Genes (13): BRAF CCND1 DIS3 EGR1 FGFR3 IDH1 IDH2 IRF4 KRAS NRAS PRDM1 TP53 TRAF3
Column: 12920_2022_Article_1346.nxml--Gene
Caption: BRAF (exons 11 and 15), CCND1, DIS3, EGR1, TENT5C (FAM46C), FGFR3, IDH1 (exon 4), IDH**2**  Next generation sequencing panel and mutation frequencyKRASNRASDIS3TENT5C (FAM46C)TP53BRAFTRAF3FGFR3IDH1EGR1IRF4CCND1PRDM1IDH2

Paper: PMC9503268
